Source: Rummagene, which extracts columns of genes from supplementary tables. Genes are given as human symbols even where the study used another organism, and not in the table's order.

Genes (9): C2, C4A, C5, C6, ENPP3, NDUFA5, NDUFA6, PLEKHM1, SUPT20H
Column: foods-12-01292.nxml--Sample
Caption: oxidative stability [21]. The results of TPC, TT and antioxidant activity are presented in **Table 3**  Concentration (mg L−1) of individual phenols, (mg HTR kg−1) Total Phenolic Content (TPC) and antiradical activity (ABTS), (mg kg−1) Total Tocopherol (TT) in virgin olive oilsB2C6B14C1B10C11B3C13B4C2B12C5B13C4

Paper: PMC10048017
